Paper: PMC7528816
Source: Rummagene, which extracts columns of genes from supplementary tables. Genes are given as human symbols even where the study used another organism, and not in the table's order.

Column: peerj-08-9602-s011.doc-0-Gene
Caption: that harbored the most m6A-modified loci, which ranged from 116 to 518 in number (**Table S3**)  The top 100 genes with the most m6A modification number in their transcriptional products  Click here for additional data file
Genes (95): AKAP12 AKAP13 AKAP9 ALMS1 APC APOB ASH1L BDP1 BOD1L1 BPTF BRCA2 CENPE CENPF CEP290 CEP350 COL7A1 CREBBP DIDO1 DST EEA1 FAT1 FAT3 FAT4 FLG GOLGB1 HIVEP2 ICE1 IGF1R KMT2A KMT2C KMT2D MAP1A MAP1B MKI67 MUC16 MUC19 MUC5B NSD1 PCDHA1 PCDHA10 PCDHA11 PCDHA2 PCDHA3 PCDHA4 PCDHA5 PCDHA6 PCDHA7 PCDHA8 PCDHA9 PCDHGA1 PCDHGA10 PCDHGA11 PCDHGA12 PCDHGA2 PCDHGA3 PCDHGA4 PCDHGA5 PCDHGA6 PCDHGA7 PCDHGA8 PCDHGA9 PCDHGB1 PCDHGB2 PCDHGB3 PCDHGB4 PCDHGB5 PCDHGB6 PCDHGB7 PCLO PCNT PEAK1 PLEKHG4B PRR14L PRRC2C RANBP2 RNF213 RPAP2 SETD2 SPEN SPTAN1 SPTBN1 STARD9 SYNE1 SYNE2 TBC1D16 TEX15 TPR TRIOBP TRIP11 TTN ZC3H13 ZFHX3 ZFHX4 ZNF37A ZNF469

Column: peerj-08-9602-s009.docx-0-Gene_Name
Caption: Expression Omnibus (GEO) datasets (GSE15471, GSE28735, GSE62452 and GSE11838) were used as validation cohorts (**Table S1**)  The comparison between pancreatic cancer and normal pancreas in terms of the protein expression of 21 m6A-related genes  Click here for additional data file
Genes (18): ALKBH5 EIF3A FTO HNRNPA2B1 HNRNPC IGF2BP1 IGF2BP2 IGF2BP3 METTL14 METTL16 METTL3 RBM15B VIRMA WTAP YTHDC1 YTHDF1 YTHDF3 ZC3H13
